Paper: PMC12571815
Source: Rummagene, which extracts columns of genes from supplementary tables. Genes are given as human symbols even where the study used another organism, and not in the table's order.

Column: Table4.xlsx-Table_S4-R1-Unnamed_1
Genes (471): PGAM1 UNC5B PGLS MFGE8 FGFR1 VGF HEBP2 MGAT1 APOC3 C5orf15 HLA-C ST6GAL2 SEMA3F GPM6A LCN2 CHI3L1 SAMHD1 COLEC12 AZGP1 MCFD2 SPOCK2 NRXN1 HGFAC CACHD1 CNDP1 LTF F9 SERPINA6 SEZ6 MMP2 MIF SPON1 CPPED1 FSTL4 GALNT18 CD55 THY1 C8A PDIA4 SERPINE2 TALDO1 APOA4 ADGRL1 C1RL PPIA ABI3BP FUCA2 CDH20 VSTM2A A2M CLSTN2 CHL1 GRB2 ITGBL1 UNC5D RIDA FCN3 PAM CPVL PDXP CDH2 MAN2A2 ATP5F1B ACTR2 MBL2 CFD CTSB C1QL3 MGAT3 AMBP APOM IDH1 ENDOD1 APP DCN TPM4 TMEM132E APOC2 ACHE FCGR2A VCAM1 NRXN2 GNPDA1 PSMA7 GPLD1 ARPC4 CNTNAP4 FGA F12 POMGNT1 ITIH4 GSTP1 CR1 THBS2 RARRES2 IDS SDCBP C1QTNF4 HSPA8 CLSTN3 FKBP1A SCG2 SUSD5 SERPINC1 ARMH4 SLC5A5 HNRNPC DIPK1C INAFM2 NCAM2 C1QC LAYN SORL1 CHGA CAP1 COL1A2 NRGN CFL1 RNASE1 PSMA1 SERPINA4 GDA ANPEP JAM2 RTN4R APOH CADM1 RAB11B ARPC2 WFDC2 GALNT2 FOLR1 ANXA2 FBLN5 C8G F13B EFNA3 HSPA1A GOT2 LAP3 FETUB PLXNB2 SCG5 C1QBP APMAP NEGR1 NAGLU NRN1 OPCML PGRMC1 CDH15 B4GAT1 CADM4 OGN IGSF8 CNTFR C5 SERPINF1 ADAM23 TWF2 TIMP4 CD99L2 PCSK9 PTGES3 PDYN FUCA1 HTRA1 SEMA3G AHCY NTRK3 CFP STIP1 VSTM2B SERPINA1 PDGFB ENPP6 ORM2 SELL STMN1 EHD1 NRG3 CBR1 CD46 PGLYRP2 PIK3IP1 COL12A1 HSP90B1 ADAMTS4 IGLON5 ACLY ST13 BPNT2 CRTAC1 CADM2 BASP1 GRIA4 GALE PYGL NXPH1 MASP2 LRRC4B TYMP CTSG F5 C2 SDF4 ACVR1B CBLN1 ADA2 PDGFRA PTPRG CACNA2D2 F11 CFB CD14 COL6A1 TMEM132A SERPINA10 SOD2 SLITRK1 ITGB2 NUDC TMSB4X IL6ST CFH IGSF21 C1QTNF5 EEF2 LYNX1 MARCO FGB SERPING1 CPQ HDGF CD84 CRYM SERPINF2 LMNB1 PLD3 ENO1 PRNP PLG RAP1B APOE CTSD COL1A1 FAT2 COX16 ACYP2 PLXDC2 LOC102724971 VTN ADAMDEC1 APLP2 GALNT7 FABP3 NUP107 NRXN3 SGCE ART3 ITGAM FAM174A CUTA NEO1 NBL1 C1QA CRHBP NRCAM C16orf89 CDV3 TPM3 S100A8 WDR1 DPP10 AFM C1QTNF1 HRG TNFRSF1B ITIH3 APLP1 ZUP1 CD300A MAPK1 SLITRK5 PDIA6 CSPG5 NCAN PDCD2L ASPH PPIC F2 GPR37L1 HLA-B SERPINI1 NEU1 SEMA6A CNTN1 CSPG4 EMILIN2 NICOL1 PYGM LINGO3 DKK3 SLC6A1 TIE1 IFNAR2 CSTB CNTN2 DDR1 CGREF1 NLGN3 CD163 SEMA6D PIANP ST8SIA3 IGFBP7 SPINT2 KCTD12 ALCAM SEMA6B LDLR PYCARD CFHR1 SHISA5 EFNB3 PTPRF PTPRM PODXL2 SMPDL3B CP GOT1 SPTA1 SPTBN1 EDN3 LASP1 GPR37 CCN3 CAPNS1 CRISP3 AK2 MATN2 ACTN1 CBLN2 NPC2 PCBP1 NTM ADGRL3 MANEAL CBLN4 TGOLN2 CLTC MST1 FGFR2 GSTO1 PEA15 GOLM2 RGMA NPTXR STC2 CNDP2 NDRG4 MNDA YIPF3 PTPRZ1 KLK6 CPE ADIPOQ FAM3C SRGN GGH GDI2 KNG1 UGP2 RNPEP PPP2R1A GLIPR2 APOA1 CADM3 PRKCSH B3GNT2 DDX39B GMFG CANT1 APOC1 PTPRK ACTG1 OMG CTSA LPA CACNA2D1 FABP5 SERPINB9 ENPP2 PILRA ATP6AP1 SEMA7A MXRA8 RETN NELL2 KLKB1 ARHGDIB DEFA1 C8B CA4 EPHA4 CYRIB IGSF1 YWHAZ BCAN XYLT1 NPTN FGG ANXA6 NCAM1 TAFA2 LRRN1 MFAP2 MANBA GAPDH CFHR3 BST1 C1QB ADAM22 RPS15A COTL1 METRN NID1 PPP1R7 SCG3 TMPO MEGF9 NTRK2 LDHA GPI GLG1 NFASC ATP5F1A PRDX5 HSPA4 RPLP2 NPTX1 PGM2 ROBO1 CD99 CNTN4 CTBS C6 G6PD GAS6 ICAM1 NLGN2 EFHD2 PRTN3 A1BG PSMB3 PRRT3 CPM HLA-DRB1 GOLM1 CFI SPARCL1 SH3BGRL3 ST8SIA5 CPB2 ACE MEGF8 SHBG LSAMP SIRPA WARS1 GC

Column: Table4.xlsx-Table_S4-R1-Unnamed_8
Genes (520): NSF LGALS3BP PSMB3 ITIH4 LCN2 NLGN3 ZUP1 PTPRM GNPDA1 ASPH F12 SCG2 ADA2 MAN1B1 NCAM1 CD99 TXN F2 VNN1 PCBP1 ITGBL1 FBLN5 ESD BACE1 OMG AFM NICOL1 JAM2 ITGAM CPB2 OXT CPPED1 P4HB CAND1 ADAM11 TPBG TIMP4 C5 NFASC OPCML PDYN UGP2 SPARCL1 GPM6A LTBP4 GAPDH EEF2 CHI3L1 ENPP6 PDGFRA FCN3 PYGM INAFM2 CDH9 WFDC1 CPE PAPPA2 C1QL3 CFH VSIG4 DCN FUCA2 RNPEP PRTN3 CFL1 PRAP1 SPON2 CSPG5 ADCYAP1 C16orf89 CDH2 NCAN BID B4GALNT1 CPQ KLKB1 MANSC1 GALNT18 C1QB TNFRSF1B FBLN7 ARHGDIB GLG1 TLN1 MXRA7 CDH8 CDH13 PSMA4 ANP32A DDR1 ENDOD1 CD46 MARCO MFAP2 FSTL4 ARPC2 PSMA3 S100A9 TMSB4X GPLD1 NCSTN NLGN2 CRTAC1 EFHD2 TMEM132C NRG3 CFP DPP10 ATP5F1A ADIPOQ CD300A ABCA2 CACHD1 MAPK1 FLNA CSTB ADGRL1 PODXL2 IGSF8 TMEM132A SERPINE2 LYPD1 PTPRK CAP1 S100A6 NCAM2 MMP17 C1QTNF4 VCP LSAMP GPC1 CAPNS1 ADAMDEC1 ITIH3 APMAP RPLP2 SDF4 APOE GLIPR2 BAMBI CACNA2D3 SOD2 GDI2 ACTG1 DIPK1C HLA-DRB1 SPINK6 TNFRSF21 PPIC LPA NTM LGI1 CD84 NRXN2 UBE2N CNDP2 TPP1 PGAM1 LGALS3 LAP3 CCN3 PPP1R7 NUCLEOLIN NRXN1 S100A4 SMPDL3A SERPINA4 HSPA1A SERPINB9 VSTM2B PTGDS PRRT3 MBL2 LDLR GPR37L1 CDH10 GOLM1 NPTX2 TYMP DKK3 CADM3 SERPINF2 ACTN1 GDA COCH CUTA COTL1 C1QBP C6 ALDH9A1 IDH1 CNDP1 PNOC IGSF1 CADM4 AZGP1 HGFAC ENO1 F11 CNTNAP2 NME2 CLSTN2 TSN AHCY PCDH17 CFD PIK3IP1 PTPRN2 SERPINI1 DPP3 LSP1 GFRA2 DPT CD14 ADAMTSL2 PTPRZ1 PTGES3 CSPG4 MERTK PTPRN YWHAZ CHST8 ARPC4 LRRN1 CTSB ST6GAL2 NME1 CD99L2 FXYD6 YWHAE SPOCK3 NRGN CFHR3 TBCA ST13 SMPDL3B ALCAM XYLT1 FUCA1 CACNA2D2 NXPH4 FGA KCTD12 CPM DEFA1 KLK6 LILRB1 GSTP1 C1QTNF5 FDPS F13B EFNB3 SPOCK2 DDT MEGF9 FGFR2 SEZ6L2 HYAL1 ADAM22 RARRES2 FAM3C GGT7 NELL2 VGF SELENBP1 SOD3 EEF1A1 MOG ATP6AP1 VAMP2 TPM3 IDS MANBA PTPRG CDV3 ATOX1 MDH2 LRRTM2 APOH SEMA6A RAN SCG3 NXPH1 VTN IGFBP1 SERPINF1 APOM NETO1 ACHE ZP2 LAYN NUP107 NPTX1 LY6H PRRT1 PLG VSTM2A A2M CYRIB ACYP2 TMEM132E CADM1 ACVR1B LDHA CHRDL1 CD58 ATP5F1B MANEAL NRXN3 IGF2 ADAM23 EMILIN2 PGLYRP2 EDN3 PGM2 CNTN1 ECRG4 EGFR RPS15A MGAT3 PDIA6 SMOC1 PENK CELSR2 PCSK9 NPTN GSTO1 TAFA5 CD163 SEZ6 MIF ITIH5 CACNA2D1 ACLY GALNT7 CBR1 SPOCK1 PDCD2L CDH7 PDIA3 ARHGDIA MEGF8 KNG1 SERPINB6 UBE2L3 HAPLN2 SOD1 NEO1 ACE ST8SIA3 HSPA8 APOC1 MMP24 C1QA CAST ACTR2 LYNX1 CRISP3 FKBP1A TALDO1 FRZB PSMA1 APOC3 PYCARD NRCAM COX16 PSMA7 CADM2 TGOLN2 ANXA6 HSP90B1 SPINT2 FGB SLC5A5 IGLON5 SEMA3F CLSTN3 FAM174A ANG CDH20 NRN1 NPDC1 SLC6A1 ERP44 NDRG4 MT3 APOA1 HNRNPC MDK LRRC4B CRABP1 APLP2 C1QC APOC2 WDR1 F9 CBLN2 GDF11 GAS6 F5 NELL1 PDGFB PIANP GSR GRIP1 GMFG OSMR SEMA7A EPB42 CNTN2 CCK RETN STIP1 CTSA LCAT PAM A1BG MNDA EXT2 HEBP2 SEMA6B CTSG GPR37 CHST10 GOT1 ARMH4 SYT1 RAD23B S100A8 HDGF DRAXIN CDC42 NPC2 CGREF1 CCER2 FAT2 HRG VCL SEMA6D BCAN WFDC2 TMEM132B PPIA SH3BGRL3 PRNP PGD SCG5 IL6ST GRB2 APLP1 DTD1 SELL LMNB1 BST1 ANPEP RAP1B PYGL SERPINA1 C8G NEGR1 CHL1 SEZ6L NBL1 STMN1 PTK7 HINT1 PRKAR1A TPM4 FGFR1 YWHAQ CDH15 WARS1 LINGO3 NUDT5 FETUB UVSSA SAMHD1 DDX39B ENPP2 PDCD6IP MDGA1 PGLS SORCS3 UNC5D SLITRK1 SERPINA10 EPHA4 VWA1 AJAP1 C11orf87 RAB11B RGMA VWC2 PRDX5 CTSD SPTBN1 SHBG GPI PNP FABP5 ANXA2 ALDOA SLITRK5 CBLN4 RNASE1 IGFBP7 TWF2 LASP1 SIRPA ADAM15 TMPO NPTXR CBLN1 TAC1 RTN4R G6PD B4GAT1 COL23A1 SPON1 APP

Column: Table4.xlsx-Table_S4-R1-Unnamed_15
Genes (84): TGOLN2 PAPPA2 TIE1 ARPC4 FRZB ACLY GPM6A SH3BGRL3 HNRNPC GSTP1 CXCL16 HYAL1 UGP2 CR1 GGH ZP2 RPS15A LMNB1 LRG1 TPP1 ATP5F1B UMOD MAPK1 PGM2 CAP1 LAYN PPIA AK2 SLC6A1 VWA1 YWHAQ PCBP1 RETN FAT2 PCSK9 PSMB3 EDN3 WFDC1 SLC5A5 SPOCK2 INAFM2 TNFRSF1B TIMP4 TNC UNC5B MFAP2 CD99 CBR1 EHD1 TYMP LGI1 ITGBL1 ENO1 GNPDA1 DSG2 NUDC ADA2 C1QBP CUTA ACTR2 MAP2 YWHAZ RAB11B COL15A1 CBLN1 PGLS MGAT3 PGAM1 CRHBP CTSG ENPP2 RPL12 THBS2 COTL1 LAP3 C5orf15 WARS1 ITGAM CAMK2D ZUP1 C1QL3 PDGFRA MATN2 CSTA

Column: Table4.xlsx-Table_S4-R1-Unnamed_22
Genes (306): CBLN4 NELL2 PLD3 CANT1 CHRD RTN4R NRN1 BPNT2 ADGRB2 FGFR1 SCG3 GGH ABI3BP PTGES3 NXPH1 EEF1G COTL1 ZUP1 GGT7 SORL1 HSP90B1 CADM3 SELL ORM2 ST8SIA3 PTPRN CNTN6 APLP1 CGREF1 NECTIN1 PCDHAC2 ADAMTS4 PTPRG EPHA4 A2M AFM ADA2 SEZ6 HRG ST6GAL2 PPIC NICOL1 ST13 ARPC2 PTPRF C5orf15 APOM PCDHGC3 ENPP6 KNG1 SERPINI1 UNC5C CRTAC1 TIE1 ADAM23 VCAM1 CCER2 NTRK2 NTNG1 MEGF8 NSF PEBP1 PLXNB2 CACNA2D2 LYPD1 CD84 BST1 IGSF8 IDS SYT1 LSAMP NCAM2 BCAN SLITRK5 LRRC4B ALCAM PDXP B4GAT1 INAFM2 RPS15A LMNB2 C5 IFNAR2 AHCY FAM3C CHST10 MANBA PGLS CLSTN3 ADAM22 UNC5D NLGN1 FBLN7 CADM4 LAMC1 APOC1 C1QTNF1 GALNT1 SEZ6L CSTB TMEM59L PDGFRA GALNT7 SPTBN1 DCC MRC1 CNTN3 CA4 KLKB1 CDH13 MARCO PRRT1 CCN3 APP TMEM132E PODXL2 SEMA6D PRNP GOLM1 AZGP1 SIRPA NRXN1 IL6ST LRRN1 C1QTNF5 MXRA7 SMOC1 CD163 PGAM1 CDH4 SPOCK1 CD300A PGLYRP2 RGMA THY1 SERPINB9 LILRB4 SCG5 VSIG4 C2 C16orf89 C1QB CTBS NFASC CDV3 A1BG MATN2 CHL1 F12 ADAMDEC1 CSPG5 EFCAB14 NPTX2 HYAL1 CD99L2 PLG TMEM132A CNTN1 GOT1 CUTA C1QA MEGF10 NPTN PDYN OMG CAMK2D PLTP C1QL3 PCDH10 CFH SPRING1 PLXNB1 GLIPR2 ST8SIA5 PDGFA NRXN3 CFHR3 PILRA FAM174A SEMA7A ADGRB1 PDGFB AP2B1 LTBP2 LAMP2 CTSB OMD TNFRSF21 MDH1 ENDOD1 MGAT3 C7 APOE GPLD1 CPE FGFR3 LCN2 WFDC2 LGI1 CPQ WARS1 ACHE NRCAM COL6A1 PDCD2L SPARCL1 ITIH4 SMPDL3B PTPRZ1 GALNT18 NBL1 NEGR1 DIPK1C ICAM1 CADM1 TGOLN2 NPTX1 CFP EDN3 NPTXR APOA1 PRRT3 NTM NUP107 GDA CBLN2 ITIH3 NRXN2 C1QTNF4 FBLN5 CADM2 SLITRK1 NLGN2 SEMA6A PTPRN2 CRYM SERPINA4 KIAA0319 DKK3 FABP5 CDH2 ATOX1 SEZ6L2 TALDO1 CNTN5 PTPRK DPP10 CBLN1 GOT2 FSTL4 TIMP4 CACNA2D1 CLSTN2 RNASET2 PCSK9 F2 MAN2A2 NEO1 SLC6A1 C1QC SPINT2 PTPRD ACTG1 SCG2 CCN2 EXTL2 ADGRL1 PTPRS CD9 OPCML RTN4RL2 CACHD1 CDH20 GPR37L1 ITGBL1 IGSF1 TPP1 NDRG4 SST YIPF3 LAMB1 FOLR3 CAMK2A THBS2 NLGN3 AMBP ACE PCDH1 DCN SEMA3G NCAN SERPING1 VSTM2B VSTM2A NCAM1 NTRK3 CFD PPIA EMILIN2 SHISA7 ATP6AP1 L1CAM PAM SUSD5 RIDA TMEM132B

Column: Table5.xlsx-Sheet1-Unnamed_3
Genes (26): MRC1 ACTR2 RETN PRTN3 HNRNPC ROBO1 MAP2 GLG1 TMPO MARCO LMNB1 DEFA1 S100A8 CD163 LPA CAP1 LAP3 TYMP CD300A S100A9 LMNB2 CSTB ARPC4 ATP5F1B SPTBN1 ITGAM

Column: Table5.xlsx-Sheet1-Unnamed_12
Genes (9): HLA-B ENPP2 MGAT1 WARS1 F2 TYMP APOM F12 CD163
